Paper: PMC8807560
Source: Rummagene, which extracts columns of genes from supplementary tables. Genes are given as human symbols even where the study used another organism, and not in the table's order.

Column: Table1.XLSX-Agents_in_ClinicalTrials-TARGET
Caption: Click here for additional data file
Genes (28): DGAT2, TRPV1, NR3C1, EPHX2, LYN, KHK, METAP2, SCN1A, GPR119, PTPN1, GAA, GLP1R, CNR1, ANGPTL3, THRA, GCGR, TACR1, DPP4, SLC5A1, IL1R1, SLC5A2, GCK, MTTP, INSR, ACHE, DRD2, CCR2, KLK1
